Gene lists read by software from the paper's tables and supplementary files (Rummagene). Names were converted to human gene symbols, whatever the organism studied; row order is not kept.

Genes (22): CAVIN2, CCL5, CLC, ESAM, H2AC13, H2AC6, H2BC11, HLA-DQA1, IL3RA, ITGB3BP, JAM3, KLRK1, MMD, PDLIM1, PF4, PPBP, PTGDS, SARNP, SLAMF1, SWAP70, TNFRSF21, VHL
Column: v1.xml-TABLE_2-GenBank

Genes (10): AZU1, BLM, CPVL, IFI30, IFITM2, IL2RG, NAPSA, ORM1, PGA5, TGFB1
Column: v1.xml-TABLE_4-Genbank

Paper: PMC3039086
